Paper: PMC6360516
Source: Rummagene, which extracts columns of genes from supplementary tables. Genes are given as human symbols even where the study used another organism, and not in the table's order.

Column: mmc2.xlsx-Sheet_1-Symbol
Caption: is not explained by any residual (non-significant) effects of TGF-β1 opposing those of Dex (**Table S1**)  Table S1. RNA-Seq Source Data Met the Criteria for Genome-wide Transcriptomic Analysis (Containing 8 Sheets), Related to Figure 1Sheet 1: Dex-regulated 569 genes vary under different conditions.Sheet 2: Comparison of significantly changed gene number between TGF-β1+Dex group and Dex-alone group.Sheet 3: Summary of significantly changed genes in Dex-alone group.Sheet 4: Summary of significantly changed genes in TGF-β1-alone group.Sheet 5: Summary of significantly changed genes in TGF-β1+Dex group.Sheet 6: Summary of significantly changed genes in TGF-β1+Dex group compared with Dex-alone group.Sheet 7: Summary of significantly changed genes under different conditions.Sheet 8: Graph of TGF-β1+Dex versus control and TGF-β1+Dex versus Dex in genes mostly affected by Dex alone (Log2FC>|2|)
Genes (526): ABHD5 ABL2 ABTB3 ACP7 ADAMTS3 ADAMTS8 ADRA1D AFAP1 AFAP1L1 AHNAK2 AKAP13 AMER1 ANKRD1 ANKRD13B ANKRD2 ANTXR2 ARAP2 ARHGAP26 ARHGAP40 ARID3B ARID5B ARMC8 ARRDC2 ASB13 ATAD2B ATP13A3 ATP1A1 ATP2A2 B3GNT5 BAIAP2L1 BBS10 BBS12 BCAN BCL3 BCL6 BEST1 BEST2 BICD1 BIRC2 BNC2 C1RL C21orf91 C2CD2 C6orf132 C6orf141 C8orf58 CA2 CA5B CACNA2D3 CALML4 CAMSAP3 CARD10 CASTOR1 CATSPER1 CCDC107 CCDC80 CCDC85C CCND1 CCNJL CD1D CD83 CDC20 CDC42EP3 CDH5 CDK6 CDON CEP135 CEP295NL CERS6 CES4A CGAS CHST15 CIART CILK1 CILP CISH CLASP1 CLIP2 CLMP CNTD1 COL11A2 COPS8 CPA4 CPD CPLANE2 CRISPLD2 CRY2 CSF2 CSF3 CTSD DAAM2 DDIT4L DENND5B DEPDC7 DGKD DISP3 DKK1 DLG1 DNAJB1 DNAJC15 DNMBP DPF1 DPF3 DPP4 DSEL DSG3 DUSP1 DUSP14 DYNC2I1 EDNRA EEF2K EEIG2 EFNA1 EGFLAM EGFR EGLN3 EHF EMILIN3 EMP1 ENC1 ENOX1 ENTPD2 EPB41L5 EPHA2 ERGIC1 ERN1 ERVMER34-1 ETNK2 ETS2 ETV1 EVI2A EXT1 F3 FAM222B FARP1 FBXL16 FBXO42 FGD6 FGF2 FGFR3 FHL2 FIBIN FILIP1L FLI1 FLRT3 FOS FOXN3 FPR1 FRAT2 FRZB FST FZD4 GADD45A GAL3ST3 GALNT15 GASK1A GATA6 GBP1 GCNT1 GFOD1 GHR GLIS2 GLIS3 GLRA1 GLUL GMNN GOLPH3 GPM6B GPR153 GPRC5A GRAMD1B GRB7 GREB1 GRINA GUCY2D HDIP1 HECTD4 HEG1 HERC3 HES1 HIF3A HIP1R HIPK2 HIVEP2 HIVEP3 HK2 HOPX HOXB2 HOXB3 HOXB4 HOXB5 HOXB6 HTR1D HYCC1 ID1 IFNGR1 IKBKE IL1R1 IL22RA1 IL4R IL6 INKA1 IP6K2 IQGAP2 IRAK2 IRAK3 IRS2 IRX3 ITGA3 ITGB4 ITPKB ITPKC ITPR1 ITPRID2 JAG1 JPH2 KCNAB1 KCNG2 KCNK3 KCNS3 KCTD14 KCTD4 KDF1 KDM6B KHDRBS3 KIAA0513 KIF21A KLF13 KLF2 KLHL13 KLHL25 KLHL26 KLHL29 KLHL4 KSR2 KYAT1 LDLR LGSN LHX6 LIN7B LPAR6 LPIN3 LYRM1 MACF1 MAFB MAML2 MAML3 MAOA MAP2K3 MAP2K6 MAP3K6 MCL1 MDFIC ME1 MEAF6 MECOM MED12L MFSD2A MID2 MIMS1 MISP MLLT3 MMD MOCS1 MT1E MT1F MT1M MTARC1 MTMR8 MTSS1 MUC1 MXD4 MYO1E MYO9A NAB2 NAMPT NAV2 NAV3 NDRG1 NEURL1B NEXN NFAT5 NFIC NFIL3 NFKBIE NHSL3 NIPAL1 NKPD1 NPAS2 NPBWR1 NRARP NRCAM NRIP1 NRTN NSG1 NSMF NT5E NUDT4 NXPH3 OAF OLAH OLR1 OSBPL5 OSR1 OVOL2 PACSIN2 PADI1 PADI3 PALMD PARP8 PAWR PCDHGC3 PCDHGC5 PDE6A PDP1 PEAK3 PELI1 PER1 PHLDB2 PIAS3 PIK3C2B PIP4K2A PITPNC1 PLB1 PLCD3 PLD5 PLIN2 PLSCR1 PNRC1 PPARG PPFIBP1 PPP1CB PPP1R15A PPP1R18 PPP1R3C PPP2CB PPP5C PPTC7 PRDX6 PRELID2 PRKCD PRKCH PRKD1 PRRG1 PRSS22 PRSS8 PTGER2 PTP4A1 PTPN13 PTPN14 PTS PXDC1 RAB32 RAPGEF3 RASAL2 RASSF10 RASSF3 RASSF4 RASSF9 RBM24 RBMS2 RELB REPS2 RERE RFX3 RGS3 RHBDF1 RHOF RIN1 RIN2 RIN3 RIPOR2 RNF146 RNF19B ROR2 RPRD1B RTL10 RUNX3 RXRA S1PR3 SACK1F SAMD4A SERPINA3 SERPINF1 SERPINF2 SERTAD2 SESN1 SESN3 SH2D4A SH2D6 SH3BP1 SH3BP4 SH3PXD2B SH3RF3 SH3TC1 SHROOM2 SIPA1L2 SIX2 SIX4 SLC16A12 SLC22A5 SLC25A18 SLC25A28 SLC2A14 SLC2A4 SLC30A1 SLC45A1 SLC46A3 SLC4A7 SLC5A3 SLC6A15 SLC7A5 SLFN5 SMIM3 SMOX SNAPC1 SNCAIP SNX18 SOCS3 SOCS6 SORT1 SOS2 SOWAHD SOX9 SP110 SPATA33 SPATC1 SPDYA SPINK2 SPRED2 SPRY4 SREBF1 SSH1 STARD4 STC2 STK17A STK40 STX3 STX6 SULT1E1 SYNJ2 SYNM SYNPO SYT12 SYT8 SYTL3 TBC1D10A TBC1D12 TBX1 TBXAS1 TELO2 TENT5B TEX2 THRA THSD1 THSD4 TIMP3 TIPARP TIPE3 TLE1 TLR2 TLR6 TMCC2 TMEM120B TMEM150A TMEM204 TMEM245 TMEM26 TMEM265 TMEM51 TMEM65 TNFAIP3 TNFRSF11B TNFSF10 TNNI2 TOB2 TP53TG5 TP63 TPM2 TPRA1 TRAF3IP2 TRANK1 TRIM16 TRIM2 TRIM47 TRIM6 TRPV3 TSC22D2 TSPAN15 TTI1 TTLL11 TUT7 TXNIP UBE2D1 UBE2H UHRF1 ULBP2 UPP1 USP2 USP54 VARS2 VCL VGF VSTM2L WASF3 WNT7B WNT9A WSCD1 WWC2 ZBED11 ZBTB7C ZCCHC24 ZDHHC6 ZEB2 ZFP36L2 ZMIZ1 ZMYND8 ZNF189 ZNF341 ZNF354A ZNF438 ZNF608 ZNF609 ZNF624 ZNF703 ZSWIM6

Column: mmc2.xlsx-Sheet_3-Symbol
Genes (1618): ABCA1 ABCD2 ABHD5 ABL2 ABLIM2 ABLIM3 ABTB2 ABTB3 ACKR1 ACP7 ACSL1 ACSL4 ACSL5 ACSS1 ADAM19 ADAM8 ADAM9 ADAMTS1 ADAMTS10 ADAMTS2 ADAMTS3 ADAMTS6 ADAMTS7 ADAMTS8 ADAMTSL1 ADCY7 ADD1 ADGRF5 ADGRG2 ADGRG6 ADGRL1 ADIPOR2 ADORA1 ADORA2B ADRA1B ADRA1D AFAP1 AFAP1L1 AFF1 AGFG2 AGRN AHNAK2 AHR AJUBA AKAP1 AKAP13 AKIRIN2 AKNA AKR1B10 ALCAM ALDH1L1 ALDH1L2 ALOX15B ALOX5AP ALS2 AMER1 AMIGO1 AMIGO2 AMOTL2 AMPD2 ANKRD1 ANKRD13B ANKRD18A ANKRD2 ANKRD22 ANKRD28 ANKRD40 ANKRD50 ANPEP ANTXR2 AOX1 AP1S3 APBB2 APCDD1 APLN APMAP APOBEC3F APOBEC3G APOL1 APOL2 APOL3 APOL6 APOOL AQP5 AR ARAP1 ARAP2 ARAP3 AREG ARF6 ARHGAP10 ARHGAP17 ARHGAP23 ARHGAP26 ARHGAP29 ARHGAP31 ARHGAP40 ARHGEF2 ARHGEF28 ARHGEF39 ARID3B ARID5A ARID5B ARL4C ARL8A ARMC8 ARMC9 ARRDC1 ARRDC2 ARSA ARSI ARSJ ARVCF ASAP1 ASAP3 ASB13 ATAD2 ATAD2B ATF7IP ATG5 ATN1 ATOH8 ATOSB ATP10D ATP13A2 ATP13A3 ATP1A1 ATP2A2 ATP2B1 ATP7B ATP8B1 ATXN1 AVPI1 AZIN2 B3GNT2 B3GNT5 B4GALT1 B4GALT5 B4GALT6 BAG1 BAHCC1 BAIAP2 BAIAP2L1 BATF2 BAZ1A BAZ2B BBS10 BBS12 BCAN BCAR1 BCAS4 BCL2 BCL2L1 BCL2L11 BCL3 BCL6 BEST1 BEST2 BHLHE40 BICD1 BICRA BIN1 BIRC2 BIRC3 BLM BLNK BMP4 BMPER BNC2 BOC BRIX1 BTBD19 BTG1 BTG2 BTG3 BTN2A2 BTN3A1 C11orf68 C12orf75 C1QTNF2 C1RL C21orf91 C2CD2 C6orf132 C6orf141 C8orf58 CA2 CA5B CA9 CACHD1 CACNA2D3 CACNB2 CALCOCO2 CALD1 CALML4 CAMK2B CAMK2N1 CAMKK1 CAMSAP3 CAP2 CARD10 CARD19 CASP1 CASP4 CASP8 CASTOR1 CATSPER1 CBX6 CCDC107 CCDC134 CCDC40 CCDC80 CCDC85B CCDC85C CCL2 CCN4 CCNC CCND1 CCNE1 CCNJL CCNY CCNYL1 CD109 CD1D CD47 CD59 CD70 CD83 CDC20 CDC25B CDC42EP1 CDC42EP2 CDC42EP3 CDC42EP4 CDC42SE2 CDCP1 CDH22 CDH5 CDK1 CDK5R1 CDK6 CDKN1B CDKN1C CDKN2B CDON CDR2 CDR2L CEBPB CEBPD CELF2 CEP135 CEP295NL CERS6 CES4A CFL2 CFLAR CGAS CGN CHAC1 CHST11 CHST15 CHST6 CIART CIC CILK1 CILP CISH CITED4 CLASP1 CLIP2 CLIP4 CLMN CLMP CLN6 CLTCL1 CMKLR2 CMTM7 CNGB1 CNOT12 CNR1 CNST CNTD1 CNTNAP3 COL11A2 COL8A1 COPS8 COQ8B CORO6 CPA4 CPD CPLANE2 CPNE7 CPPED1 CRACDL CREB5 CRELD2 CRISPLD2 CRK CROCC CRY1 CRY2 CSF1R CSF2 CSF3 CSGALNACT2 CSK CSPG4 CST3 CTBP2 CTDP1 CTDSPL CTNNBL1 CTSD CTTNBP2NL CX3CL1 CXADR CXCL1 CXCL5 CXCL6 CXCL8 CXXC5 CYP24A1 CYP4B1 DAAM1 DAAM2 DAB2IP DAGLA DBP DCBLD1 DCLK2 DCLRE1B DCUN1D3 DDB1 DDIT4L DDX19A DDX60L DENND2B DENND5A DENND5B DENR DEPDC7 DGKD DGKE DGLUCY DHRS9 DIP2B DISP3 DKK1 DLC1 DLG1 DLG4 DLG5 DLK2 DNAH11 DNAJB1 DNAJB6 DNAJC15 DNER DNMBP DNMT3A DNMT3B DOCK4 DOCK7 DOK7 DOP1B DPEP1 DPF1 DPF3 DPP4 DRAM1 DRC10 DSE DSEL DSG3 DSP DST DTX2 DTX3L DTX4 DUSP1 DUSP14 DUSP16 DUSP23 DUSP4 DUSP5 DUSP8 DYNC2I1 E2F4 ECE2 ECPAS EDN1 EDN2 EDNRA EEF2K EEIG2 EEPD1 EFCAB14 EFNA1 EGFLAM EGFR EGLN3 EHBP1L1 EHD1 EHD4 EHF EIF5A2 ELF3 ELFN2 ELK3 ELL2 ELN ELOVL1 ELOVL2 ELOVL6 ELP3 EMILIN3 EML4 EMP1 EMP2 ENAH ENC1 ENOX1 ENTPD2 ENTPD6 EPAS1 EPB41L4B EPB41L5 EPHA2 EPHB3 EPHB6 EPS15L1 EPS8 EPS8L1 EPS8L2 EPSTI1 EREG ERF ERGIC1 ERN1 ERRFI1 ERVMER34-1 ESYT2 ETNK2 ETS1 ETS2 ETV1 ETV6 EVA1A EVA1C EVI2A EVI2B EVL EXPH5 EXT1 EXTL3 EYA1 EYA2 EZH1 F2RL1 F3 FADS3 FAM110A FAM124A FAM151B FAM20C FAM222B FAM53B FARP1 FAT2 FAXDC2 FBLN1 FBXL16 FBXO27 FBXO32 FBXO42 FDFT1 FERMT2 FGD4 FGD6 FGF2 FGF5 FGFR1 FGFR3 FHL2 FHL3 FIBIN FILIP1L FKBP5 FLAD1 FLI1 FLOT1 FLRT2 FLRT3 FLVCR2 FMN1 FMNL1 FNBP1 FNDC3A FNDC3B FOS FOSL1 FOXA1 FOXC2 FOXL1 FOXN3 FOXO1 FOXO3 FOXO3B FOXO6 FOXP1 FOXS1 FPR1 FRAT2 FRMD4A FRMD5 FRMD6 FRZB FSCN1 FST FSTL3 FURIN FUT8 FZD2 FZD4 G0S2 GADD45A GADD45B GAL3ST3 GALE GALNT12 GALNT15 GAS1 GASK1A GATA6 GBP1 GBP3 GBP4 GCHFR GCLC GCNT1 GCNT2 GDF11 GDF15 GDF6 GDPD5 GET3 GFOD1 GFPT1 GFRA1 GFUS GGT5 GHR GIPC1 GIT1 GJA1 GJB2 GJC2 GLCCI1 GLCE GLI1 GLI3 GLIS2 GLIS3 GLRA1 GLUL GMNN GMPR GOLPH3 GOPC GPAT3 GPM6B GPR153 GPR39 GPRC5A GPSM2 GPX8 GRAMD1B GRAMD2A GRB7 GREB1 GREM1 GRINA GSE1 GSR GUCY1A2 GUCY2D GULP1 HAPLN2 HAPLN3 HBEGF HDAC11 HDAC2 HDIP1 HECTD4 HEG1 HELZ2 HERC3 HES1 HES6 HEXIM1 HIF1A HIF3A HIP1 HIP1R HIPK2 HIVEP1 HIVEP2 HIVEP3 HK2 HMOX1 HOGA1 HOMER3 HOPX HOXB2 HOXB3 HOXB4 HOXB5 HOXB6 HPCAL1 HRH1 HROB HSPA1A HSPG2 HTR1D HYCC1 ID1 ID2 ID3 IER2 IER3 IER5 IER5L IFFO2 IFI44L IFIT1 IFIT2 IFIT3 IFITM10 IFNGR1 IGFBP2 IGFBP3 IGSF9 IKBKE IKZF2 IL11 IL15RA IL1B IL1R1 IL1RAP IL22RA1 IL4R IL6 IL6R IMPDH1 INF2 ING5 INKA1 INKA2 INPP4B INSIG2 INSYN2B IP6K2 IP6K3 IQGAP1 IQGAP2 IQGAP3 IQSEC2 IRAK2 IRAK3 IRF1 IRS2 IRX3 ITGA10 ITGA2 ITGA3 ITGA5 ITGB1 ITGB4 ITGB6 ITGB8 ITPKB ITPKC ITPR1 ITPRID2 ITPRIPL2 IZUMO4 JADE1 JAG1 JAK1 JKAMP JPH2 JUN JUND KCNAB1 KCNB1 KCNG1 KCNG2 KCNIP3 KCNJ12 KCNJ16 KCNJ6 KCNK3 KCNS3 KCTD14 KCTD15 KCTD3 KCTD4 KDF1 KDM6B KDR KHDRBS3 KIAA0513 KIAA1217 KIF13B KIF21A KIF3A KIFC3 KIRREL1 KLF10 KLF13 KLF15 KLF2 KLF3 KLF4 KLF6 KLF7 KLF9 KLHL13 KLHL25 KLHL26 KLHL29 KLHL4 KLHL5 KLRC3 KPNA5 KRT19 KRT23 KRT6A KRT7 KRT80 KSR2 KYAT1 L3HYPDH LAMB1 LAMB3 LARP6 LBH LCN12 LCNL1 LDLR LDLRAD3 LDLRAD4 LEPROTL1 LETM2 LGI3 LGR4 LGSN LHFPL2 LHX6 LIF LIFR LIMA1 LIMD1 LIN7B LIPG LITAF LMBR1 LMO7 LOX LPAR5 LPAR6 LPCAT2 LPCAT4 LPIN1 LPIN3 LRFN3 LRIG1 LRIG3 LRP12 LRRC17 LRRC8A LRRC8D LSP1 LTBP1 LUZP1 LYRM1 LYSMD2 MACF1 MACIR MAFB MAFK MALSU1 MAML2 MAML3 MAOA MAP2K1 MAP2K3 MAP2K6 MAP3K1 MAP3K14 MAP3K5 MAP3K6 MAPK7 MAPKAPK2 MARCHF4 MARCKS MAST4 MBOAT2 MBP MCAM MCC MCL1 MDFI MDFIC ME1 MEAF6 MECOM MED12L MED22 MEDAG METRNL METTL21A METTL25B MEX3A MFGE8 MFSD2A MGARP MGAT4A MGAT5 MGAT5B MID2 MIDEAS MIDN MIMS1 MISP MKX MLLT11 MLLT3 MLPH MLXIP MMD MMP14 MMP15 MN1 MOB3A MOB3B MOCOS MOCS1 MPP7 MPST MRTFA MSANTD3 MSC MST1R MT-ND4L MT1E MT1F MT1M MT1X MT2A MTAP MTARC1 MTCL1 MTCL2 MTMR10 MTMR4 MTMR8 MTSS1 MTSS2 MTUS1 MTX2 MUC1 MVP MX1 MXD4 MXI1 MYBL1 MYLIP MYLK2 MYO18A MYO1E MYO9A MYOF NAA25 NAB1 NAB2 NABP1 NACC2 NAMPT NAP1L1 NAV1 NAV2 NAV3 NCEH1 NCKAP5 NCKIPSD NCOA3 NCOR2 NDFIP2 NDRG1 NEBL NEDD4 NEDD4L NEDD9 NEK7 NEURL1B NEXN NF1 NF2 NFAT5 NFE2L1 NFE2L2 NFIA NFIB NFIC NFIL3 NFKB2 NFKBIA NFKBIE NFRKB NFYA NFYC NGF NGFR NHS NHSL3 NIPAL1 NKD1 NKPD1 NLRC5 NNMT NOCT NOG NOL3 NOL4L NOTCH1 NOTCH2 NPAS2 NPBWR1 NPM2 NPR1 NR2F6 NR3C1 NRARP NRCAM NRIP1 NRP1 NRTN NSG1 NSMCE3 NSMF NT5E NTN1 NUAK1 NUDC NUDT16 NUDT4 NUMBL NXN NXPH3 NYNRIN OAF OAS1 OAS2 OAS3 OBSL1 ODC1 OLAH OLR1 OPLAH OSBPL1A OSBPL5 OSER1 OSR1 OTUD7B OVOL2 OXTR P4HA2 PACSIN2 PADI1 PADI3 PALLD PALM2AKAP2 PALMD PALS1 PAPLN PARD6B PARP14 PARP8 PARP9 PAWR PAX3 PCDH9 PCDHGC3 PCDHGC5 PCTP PDCD4 PDE4B PDE5A PDE6A PDE7A PDE8A PDGFA PDGFB PDIA5 PDK4 PDLIM1 PDLIM2 PDLIM4 PDP1 PDZD2 PEAK3 PEAR1 PELI1 PER1 PEX11B PFDN2 PFKFB2 PFKFB3 PGF PHACTR3 PHC2 PHF21A PHKA1 PHLDA3 PHLDB1 PHLDB2 PHLPP1 PIAS1 PIAS3 PID1 PIK3C2B PIK3R1 PIK3R3 PIM1 PIM3 PIP4K2A PIP4K2C PIP4P2 PITPNC1 PJA1 PKD1 PKIG PKP2 PLAU PLAUR PLB1 PLCB4 PLCD3 PLCE1 PLD5 PLEKHA2 PLEKHA4 PLEKHA6 PLEKHA7 PLEKHF1 PLEKHG2 PLEKHG3 PLEKHH3 PLEKHO1 PLEKHS1 PLIN2 PLIN3 PLK2 PLK3 PLLP PLPPR2 PLS1 PLSCR1 PLSCR3 PLXNB1 PMEPA1 PNRC1 POU2F2 PPARA PPARG PPFIA3 PPFIBP1 PPM1B PPM1F PPM1H PPP1CB PPP1R10 PPP1R12B PPP1R15A PPP1R18 PPP1R3C PPP1R3G PPP1R9B PPP2CB PPP5C PPTC7 PRAG1 PRDM1 PRDM8 PRDX6 PRELID2 PRICKLE2 PRKAR1A PRKCD PRKCE PRKCH PRKD1 PRKD2 PRORP PROSER2 PRR7 PRRG1 PRSS22 PRSS8 PSCA PTGDS PTGER2 PTGER4 PTGFR PTHLH PTK2B PTP4A1 PTPN13 PTPN14 PTPN18 PTPRE PTS PVR PXDC1 PYGB RAB11FIP1 RAB12 RAB26 RAB27B RAB30 RAB32 RAB3B RAB6B RAC2 RAD18 RAF1 RAI1 RALGDS RANBP17 RAP2B RAP2C RAPGEF2 RAPGEF3 RASA1 RASA3 RASAL2 RASL11B RASSF10 RASSF3 RASSF4 RASSF9 RBFOX2 RBM18 RBM24 RBM47 RBMS2 RBSN RCHY1 RDH10 RELB REPIN1 REPS2 RERE RESF1 RETSAT REV3L RFK RFX3 RFX5 RGCC RGS14 RGS3 RHBDF1 RHOF RHPN2 RIGI RIN1 RIN2 RIN3 RIPOR2 RITA1 RND3 RNF11 RNF115 RNF146 RNF150 RNF19B RNF24 ROR2 ROS1 RP2 RPRD1B RPS6KA2 RPS6KA5 RTL10 RTTN RUNX1 RUNX3 RXRA S1PR3 SAA1 SACK1B SACK1F SAMD4A SAMD5 SAMD9L SAP30 SAP30BP SARDH SCAMP2 SCARA5 SCEL SCNN1A SCRN1 SDC4 SEC14L2 SELENOI SEMA3A SEMA3B SEMA6B SEMA6C SEMA6D SEMA7A SERPINA3 SERPINB3 SERPINB9 SERPINE1 SERPINF1 SERPINF2 SERTAD2 SERTAD4 SESN1 SESN2 SESN3 SETD7 SFRP2 SFXN5 SGK1 SGPP2 SH2B3 SH2D4A SH2D6 SH3BP1 SH3BP2 SH3BP4 SH3D19 SH3PXD2B SH3RF1 SH3RF3 SH3TC1 SHC1 SHROOM2 SHROOM3 SIK2 SINHCAF SIPA1L2 SIPA1L3 SIX1 SIX2 SIX4 SIX5 SKA2 SLC11A2 SLC12A2 SLC12A8 SLC16A12 SLC16A14 SLC19A2 SLC20A1 SLC20A2 SLC22A3 SLC22A5 SLC25A18 SLC25A28 SLC25A29 SLC26A2 SLC26A6 SLC29A1 SLC2A12 SLC2A14 SLC2A4 SLC2A6 SLC30A1 SLC35F2 SLC37A3 SLC38A1 SLC38A4 SLC39A11 SLC39A14 SLC45A1 SLC45A3 SLC45A4 SLC46A3 SLC4A2 SLC4A7 SLC5A3 SLC66A2 SLC6A15 SLC6A8 SLC7A1 SLC7A11 SLC7A2 SLC7A5 SLC7A8 SLC8B1 SLFN5 SMAD3 SMAD6 SMAD7 SMARCD2 SMIM15 SMIM3 SMOC1 SMOX SMURF2 SNAPC1 SNCAIP SNIP1 SNX18 SNX33 SNX6 SNX9 SOBP SOCS1 SOCS3 SOCS6 SORT1 SOS2 SOWAHD SOX13 SOX4 SOX7 SOX9 SP110 SP6 SPAG1 SPATA33 SPATC1 SPATS2L SPDYA SPIN4 SPINK2 SPIRE1 SPOP SPRED1 SPRED2 SPRY1 SPRY2 SPRY4 SPTB SREBF1 SRGN SRPX SS18L2 SSBP3 SSH1 SSH2 SSR3 SSTR1 SSX2IP ST3GAL1 ST3GAL2 ST3GAL4 STAC2 STAMBPL1 STARD13 STARD4 STAT3 STC1 STC2 STEAP3 STIM1 STK10 STK17A STK35 STK39 STK40 STOM STON2 STX3 STX6 SULT1E1 SUN1 SUV39H1 SYNE1 SYNJ2 SYNM SYNPO SYT12 SYT8 SYTL3 TACC2 TACSTD2 TAF1B TAF8 TBC1D10A TBC1D12 TBC1D16 TBC1D2B TBC1D8 TBC1D9 TBX1 TBXAS1 TCF4 TCF7L2 TDG TEAD3 TECPR2 TELO2 TENT5B TET2 TEX2 TFAP2A TFAP4 TFCP2L1 TFDP2 TFEB TGFB2 TGFB3 TGFBR3 TGIF2 THBD THRA THRAP3 THSD1 THSD4 TIMP3 TIMP4 TINAGL1 TIPARP TIPE3 TLE1 TLE3 TLR2 TLR3 TLR6 TM4SF1 TMC7 TMCC2 TMCC3 TMEM100 TMEM120B TMEM129 TMEM131L TMEM150A TMEM154 TMEM156 TMEM164 TMEM184A TMEM204 TMEM245 TMEM26 TMEM265 TMEM37 TMEM41B TMEM43 TMEM45B TMEM51 TMEM61 TMEM63B TMEM63C TMEM64 TMEM65 TMEM87B TMT1A TMTC1 TNFAIP1 TNFAIP2 TNFAIP3 TNFRSF10A TNFRSF10D TNFRSF11B TNFRSF12A TNFRSF14 TNFSF10 TNFSF15 TNFSF9 TNK2 TNNI2 TNPO2 TNRC18 TNS1 TNS2 TNXB TOB1 TOB2 TOM1L2 TOP1 TOR4A TP53I13 TP53TG5 TP63 TPK1 TPM2 TPRA1 TPST1 TPST2 TRAF3 TRAF3IP2 TRAF4 TRAFD1 TRANK1 TRDMT1 TRERF1 TRIM16 TRIM2 TRIM21 TRIM25 TRIM47 TRIM56 TRIM6 TRIM62 TRIM8 TRIP6 TRIR TRNP1 TRPV3 TSC22D1 TSC22D2 TSC22D3 TSKU TSPAN15 TSPYL2 TTC6 TTC7A TTI1 TTLL11 TTLL12 TTPAL TUFT1 TUT7 TWIST1 TXNIP TXNRD1 TYRO3 UBASH3B UBE2D1 UBE2H UBE2J1 UBOX5 UGCG UHRF1 ULBP2 UNC5A UNC5B UPP1 USB1 USP2 USP31 USP54 UXS1 VARS2 VASN VCL VEGFA VEGFC VGF VGLL3 VIPAS39 VSTM2L WASF3 WBP1L WDCP WDFY2 WDR13 WDR81 WNT7A WNT7B WNT9A WSCD1 WWC1 WWC2 XPC XPO6 YPEL5 YWHAG ZBED11 ZBTB16 ZBTB18 ZBTB2 ZBTB43 ZBTB47 ZBTB7B ZBTB7C ZC3H12A ZC3H12C ZCCHC24 ZDHHC16 ZDHHC6 ZDHHC8 ZEB2 ZFAND5 ZFHX3 ZFP36 ZFP36L2 ZHX3 ZMIZ1 ZMYND8 ZNF189 ZNF341 ZNF354A ZNF395 ZNF438 ZNF462 ZNF516 ZNF518B ZNF548 ZNF608 ZNF609 ZNF618 ZNF624 ZNF703 ZNHIT6 ZNRF2 ZRANB1 ZSWIM4 ZSWIM6

Column: mmc2.xlsx-Sheet_7-Symbol
Genes (199): ABCD2 ABLIM2 ABTB3 ACSL1 ACSS1 ADAMTS7 ADAMTS8 ADGRG2 ADRA1D AKR1B10 ALOX15B ALOX5AP AMIGO2 ANKRD2 ANKRD22 AREG ARRDC2 BEST2 BIRC3 BMP4 CA9 CACNA2D3 CACNB2 CASTOR1 CCL2 CDKN1C CEBPB CMKLR2 CNGB1 CNR1 CSF2 CSF3 CX3CL1 CXCL1 CXCL6 CXCL8 CYP24A1 CYP4B1 DAAM2 DDIT4L DHRS9 DISP3 DOK7 DPEP1 DUSP1 EDN2 EGLN3 ELF3 ELN EMILIN3 ENC1 ETNK2 EVI2B FBXL16 FBXO32 FGD4 FGF5 FIBIN FKBP5 FLRT3 FOS FOXL1 FOXO1 FOXS1 FPR1 FRZB FST GALNT15 GDF15 GLUL GMPR GPAT3 GPM6B GREB1 GUCY2D HAPLN2 HBEGF HIF3A HK2 HOGA1 HOPX IER3 IER5L IFIT2 IFIT3 IL1R1 IL6 INSYN2B IP6K3 ITGA10 KCNB1 KCNJ6 KCTD4 KDF1 KDR KHDRBS3 KLF15 KLHL4 KLRC3 KSR2 LBH LCNL1 LDLRAD4 LGI3 LHX6 LIF LIFR LSP1 MAOA MFSD2A MT1E MT1M MT1X MTARC1 NCOR2 NEURL1B NEXN NFKBIA NGF NKD1 NOG NPAS2 NPBWR1 NPR1 OLAH PADI1 PCDH9 PDE4B PDK4 PDZD2 PEAK3 PER1 PHACTR3 PIK3R1 PLD5 PLK2 PRAG1 PRKCE PTGDS PTGER2 PTGFR PTHLH RASSF10 RASSF4 RGCC RIPOR2 RNF150 ROS1 S1PR3 SCARA5 SEMA7A SERPINA3 SERPINE1 SERPINF2 SERTAD4 SGK1 SGPP2 SH3TC1 SLC16A12 SLC16A14 SLC19A2 SLC25A18 SLC2A14 SLC2A4 SLC45A1 SLC7A2 SNCAIP SOX9 SPATC1 SPINK2 SPRY1 SSTR1 STAC2 STC1 STOM SULT1E1 TBXAS1 TENT5B TFCP2L1 TGFB3 TIPARP TLR2 TMEM100 TMEM61 TMEM63C TNFAIP2 TNFRSF11B TNFSF15 TRNP1 TSC22D3 UNC5B USP2 VSTM2L WNT7B ZBTB16 ZBTB7C ZNF189 ZNF703 ZSWIM4
